Paper: PMC9869538
Source: Rummagene, which extracts columns of genes from supplementary tables. Genes are given as human symbols even where the study used another organism, and not in the table's order.

Column: 12964_2022_1029_MOESM7_ESM.xlsx-Genes_Promoter_in_luminal-lik-Unnamed_1
Genes (33): ERBB3, ERP27, GINS2, FMN1, GMPR2, LIMA1, JUP, KRT80, KRTAP3-1, JADE1, IGSF9, GRAMD2B, GRAMD1C, ITFG2, IKZF2, KLK12, FRRS1, HRH1, H2BC18, AFG1L, IFRD1, KCNJ13, IVL, H2AC21, FAF1, FOXA1, FKBP2, GAR1, IQCK, GPNMB, GPR108, GMEB1, GGTLC1

Column: 12964_2022_1029_MOESM7_ESM.xlsx-Genes_Promoter_in_luminal-lik-Unnamed_2
Genes (46): RAB25, MACROD1, PGAP3, PURG, PKP2, PRIM2, NEU1, MTERF2, PGR, PDGFB, RNF32, MESP1, PGLYRP2, NME7, OVOL2, PTPN14, PDCD2, LRP10, RAP2B, PDE4D, RBBP8NL, MUCL1, PIK3C2G, RIMS1, NFATC4, RPL41, NIPAL2, PPEF1, PROM2, NAALADL2, PSCA, MGP, RBL2, PAN2, PPOX, PLA2G4B, RASAL2, NIPSNAP1, NXT1, RBM47, PRR15L, MACC1, MAPK10, MCEE, PIM2, P2RY6

Column: 12964_2022_1029_MOESM7_ESM.xlsx-Genes_Promoter_in_luminal-lik-Unnamed_3
Genes (52): YAP1, SLC41A3, VGLL1, SLC10A5, SLC9A1, TUFT1, TMEM40, TRPC4AP, ZNF44, TGIF1, ZNF20, TYSND1, TRIL, TMPRSS13, TMEM79, ZNF433, VIPAS39, SLC25A45, ZMYND8, ZNF799, TMPRSS11F, ZNF274, ZBTB20, SYTL5, TGM1, SHPK, SLFN12, SMG8, SLC4A7, SFTPA2, ZNF443, SEMA4A, UBALD2, TBL1X, TJP2, SCOC, WSB2, SORT1, ZP1, ZNHIT6, ZNF823, TIGAR, ZNF567, ZER1, TP53INP2, STX19, ZNF440, UBE2A, ST3GAL4, SLC40A1, VEPH1, SLITRK6
